Paper: PMC11140964
Source: Rummagene, which extracts columns of genes from supplementary tables. Genes are given as human symbols even where the study used another organism, and not in the table's order.

Column: 13287_2024_3767_MOESM9_ESM.xlsx-Sheet1-Table_S1_Primer_sequences_list
Genes (23): ADCYAP1, APLN, BRINP3, CARTPT, DLX5, GABRG1, GAPDH, GLRA3, HCRTR2, HOXB5, HOXB7, HTR2A, NPY, NPY2R, NR2E3, NRL, OPRM1, OTX2, POU3F2, RCVRN, RS1, SST, UNCX
